Paper: PMC10912228
Source: Rummagene, which extracts columns of genes from supplementary tables. Genes are given as human symbols even where the study used another organism, and not in the table's order.

Column: 41598_2024_53990_MOESM1_ESM.pdf-2-Symbol
Genes (10): ADM, B2M, CARD18, CCL19, CCL27, GAPDH, PLAU, PON2, PTGS2, RPS28
